Source: Rummagene, which extracts columns of genes from supplementary tables. Genes are given as human symbols even where the study used another organism, and not in the table's order.

Genes (6): C2 C3 C4A C5 C6 C7
Column: main.nxml--Random_centroid
Caption: negative experiences and demographics for that cluster. The result is shown in Table 2, **Table 3**  Description of response count and information content in each cluster (considering both negative experiences and demographics of pilgrims)ClusteridC1C2C3C4C5C6

Genes (5): C2 C3 C4A C5 C6
Column: main.nxml--Unnamed_3

Paper: PMC10151350
